Paper: PMC9082878
Source: Rummagene, which extracts columns of genes from supplementary tables. Genes are given as human symbols even where the study used another organism, and not in the table's order.

Column: 12916_2022_2363_MOESM1_ESM.docx-1-Table_S2_Significant_dysregulation_of_TYW5_in_DLPFC_of_SCZ_cases_compared_with_controls
Caption: allele frequencies were in the Hardy–Weinberg equilibrium in healthy controls (79 GG, 57 AG, **1**)  Additional file 1: Figure S1. Workflow of integrative analyses in this study. Table S1. Significant dysregulation of TYW5 in DLPFC of SCZ cases compared with controls. Table S2. Comparative Profile of rs203772 genotype distribution between first-episode untreated SCZ patients & controls
Genes (7): BAG6, BTN3A2, C4A, MAPK3, PCDHA10, PCDHA9, TYW5

Column: 12916_2022_Article_2363.nxml--Gene
Caption: analytic techniques, we provided further evidence to verify 11 genes, including TYW5 (Top SNP rs**2**)  Validation of schizophrenia risk genes using independent integrative analysis method (SMR)TYW5CYP21A1PC4ABAG6PCDHA10ITIH4DNM1P51BTN3A2FTCDNL1MAPK3PCDHA9
Genes (17): BAG6, BTN3A2, C4A, CORO7, DDAH2, DDHD2, FTCDNL1, GLT8D1, GNL3, ITIH4, MAPK3, MRM2, NDUFAF7, PCDHA10, PCDHA9, TYW5, ZSCAN23

Column: 12916_2022_Article_2363.nxml--Gene_symbol
Genes (9): BAG6, BTN3A2, C4A, FTCDNL1, ITIH4, MAPK3, PCDHA10, PCDHA9, TYW5
